Paper: PMC9338059 (part 4 of 4)
Source: Rummagene, which extracts columns of genes from supplementary tables. Genes are given as human symbols even where the study used another organism, and not in the table's order.

Column: 41598_2022_16557_MOESM5_ESM.xlsx-PhosphoResponse37C-geneName
Caption: with hypo-phosphorylation, 468 with biphasic phosphorylation and 78 with hyper-phosphorylation (Fig. 1G, Supplementary Table **S4**)  Supplementary Table S4
Genes (1826): AAGAB AAK1 AARS1 AATF ABCF1 ABI1 ABL1 ABRAXAS1 ACACA ACAP2 ACBD3 ACBD5 ACD ACIN1 ACLY ACSS2 ACTL6A ACTMAP ADAM9 ADAR ADD1 ADD2 ADD3 ADNP ADRM1 ADSL AEBP2 AFDN AFF4 AFTPH AGFG1 AGGF1 AHCTF1 AHI1 AHNAK AKAP1 AKAP12 AKAP17A AKAP8 AKAP8L AKT1 AKT1S1 ALDOA ALKBH5 AMER1 AMFR AMPD2 ANAPC2 ANAPC4 ANK1 ANKHD1 ANKRD11 ANKRD13D ANKRD17 ANKS1A ANKS3 ANKS6 ANKZF1 ANLN ANP32A ANP32B AP3B1 AP3B2 AP4E1 APBA2 APC API5 APTX ARAF ARCN1 ARFGAP1 ARFGEF2 ARHGAP1 ARHGAP11A ARHGAP12 ARHGAP17 ARHGAP22 ARHGAP35 ARHGAP5 ARHGAP6 ARHGEF11 ARHGEF12 ARHGEF16 ARHGEF18 ARHGEF2 ARHGEF25 ARID1A ARID1B ARID3A ARID3B ARID4A ARID4B ARK2N ARL6IP4 ARMCX3 ARNT ARPC5L ARRB1 ASAP1 ASPSCR1 ASXL2 ATAD5 ATAT1 ATF2 ATF7 ATF7IP ATG4B ATG9A ATN1 ATP2B1 ATP7A ATRX ATXN2 ATXN2L ATXN7L3 AXIN1 BABAM1 BACC1 BAG3 BAG4 BAG6 BAIAP2L1 BAP1 BAZ1A BAZ1B BAZ2A BBX BCCIP BCL10 BCL2L12 BCL2L13 BCL7A BCL7C BCL9 BCL9L BCLAF1 BCLAF3 BCOR BCR BICD2 BICRA BIRC6 BLOC1S3 BLTP1 BLTP2 BLTP3A BLTP3B BMI1 BMP2K BNIP2 BOD1L1 BOP1 BORCS5 BPTF BRAF BRAP BRCA1 BRD1 BRD2 BRD3 BRD4 BRD8 BRIP1 BRMS1 BRPF1 BRPF3 BRWD1 BRWD3 BTAF1 BUB1 BUD13 BYSL C10orf71 C11orf68 C17orf75 C1orf216 C1orf35 C1orf52 C2CD2L C2CD5 C9orf40 C9orf78 CABIN1 CACTIN CAD CAMK2D CAMK2G CAMKK2 CAMSAP1 CAMSAP3 CANX CAP1 CARD10 CARD11 CARHSP1 CARS1 CASC3 CASP8AP2 CASS4 CAVIN2 CBARP CBFA2T2 CBFA2T3 CBL CBLB CBX1 CBX3 CBX5 CBX8 CCAR2 CCDC137 CCDC25 CCDC43 CCDC6 CCDC82 CCDC86 CCDC9 CCDC97 CCNB2 CCNK CCNL1 CCNT2 CCNY CCT4 CCT8 CCZ1 CD2AP CD2BP2 CDC23 CDC25B CDC26 CDC42BPA CDC42EP1 CDC42EP4 CDC45 CDCA7L CDK11B CDK12 CDK13 CDK2 CDK5RAP2 CDK7 CDKN2AIP CDR2L CDS2 CDT1 CDV3 CDYL CECR2 CENPA CENPC CENPF CENPU CEP120 CEP162 CEP170 CEP350 CEP43 CEP55 CEP95 CERS2 CFAP97 CFL1 CFL2 CHAF1A CHAF1B CHAMP1 CHD1 CHD2 CHD3 CHD4 CHD7 CHD8 CHD9 CHEK1 CHERP CHFR CHMP2B CHMP4B CHRAC1 CIC CIRSR CLASP1 CLASP2 CLASRP CLCC1 CLINT1 CLIP1 CLN3 CLNS1A CLSPN CLUH CMTM1 CMTR1 CNOT12 CNOT2 CNOT3 CNOT4 COASY COG5 COIL COMT COPB2 COPRS COPS3 CPAP CPEB4 CPSF2 CPSF4 CPSF6 CPSF7 CRAMP1 CREBBP CREBZF CRK CRKL CRTC2 CSNK1D CSNK1E CSTF2T CSTF3 CTNNA1 CTNNBL1 CTPS1 CTPS2 CTR9 CTTN CTU2 CUL4B CUX1 CWC22 CWC25 CXXC1 CXorf38 DAB2IP DAXX DBN1 DCAF8 DCP1A DCP1B DCUN1D5 DDA1 DDB2 DDI2 DDR1 DDX10 DDX20 DDX21 DDX23 DDX24 DDX41 DDX42 DDX46 DDX50 DDX51 DDX54 DDX59 DEF6 DEK DENND1A DENND4A DENND4B DENND4C DENR DFFA DGCR8 DHX16 DHX29 DHX34 DHX36 DIAPH1 DICER1 DIDO1 DIP2B DKC1 DLGAP4 DMTN DMXL1 DNAJC1 DNAJC17 DNAJC2 DNAJC21 DNAJC6 DNM1 DNM1L DNMT1 DNMT3A DNPH1 DOCK7 DOK1 DOP1B DOT1L DPF2 DPF3 DPH2 DSN1 DSTN DTD1 DTL DTNBP1 DUS3L DUSP7 DUSP9 DUT DVL2 DYNC1LI1 DYNC1LI2 DYRK1A E2F3 E2F8 EAF1 EAPP EBAG9 EDC3 EDC4 EEF1B2 EEF1D EEF2 EEF2K EEPD1 EHBP1 EHBP1L1 EI24 EIF1AD EIF2A EIF2AK1 EIF2AK4 EIF2B5 EIF2S2 EIF3B EIF3C EIF3D EIF3F EIF3G EIF3H EIF3J EIF3K EIF4B EIF4E EIF4E2 EIF4EBP1 EIF4EBP2 EIF4ENIF1 EIF4G1 EIF4G2 EIF4G3 EIF5 EIF5B ELAC2 ELF1 ELF2 ELF4 ELL ELL2 ELP1 EMD EME1 EML4 EMSY ENO1 ENTR1 EP400 EPB41 EPB41L1 EPB41L2 EPB41L3 EPC1 EPN1 EPRS1 EPS15 EPS15L1 ERBIN ERC1 ERCC4 ERCC5 ERCC6L ERCC6L2 ERICH1 ERMP1 ESCO1 ESF1 ESRRA ESYT2 ETAA1 EVI5 EXO1 EXOC1 EXOSC5 EXOSC7 EXOSC9 EZH2 FAAP100 FAF1 FAM117A FAM133B FAM177A1 FAM193A FAM53C FAM76B FAM91A1 FANCD2 FASN FBRSL1 FBXL19 FBXO31 FBXO4 FBXO42 FBXW9 FCHO1 FCHO2 FGD1 FHOD1 FIP1L1 FKBP15 FKBP4 FKBP5 FLAD1 FLCN FLII FNBP1 FNBP4 FNDC3A FOXK1 FOXK2 FOXL2 FOXN3 FOXO3 FOXP4 FRA10AC1 FSCN1 FTH1 FTO FTSJ3 FURIN FUS FXR1 FXR2 FYRD1 G3BP1 G3BP2 GAB2 GAK GAPVD1 GARRE1 GATA1 GATA2 GATAD2A GATAD2B GBF1 GCFC2 GCN1 GEMIN5 GFI1B GFPT1 GGA3 GIGYF1 GIGYF2 GIT1 GLCCI1 GLYR1 GMIP GMPS GNL1 GNL2 GOLGA3 GOLGA4 GOLPH3 GON4L GORASP2 GPALPP1 GPATCH1 GPATCH2 GPATCH4 GPHN GPI GPKOW GPRIN1 GPS1 GRAMD1A GRB10 GRB14 GRK2 GRWD1 GSE1 GSK3A GTF2F1 GTF2I GTF3C1 GTF3C2 GTF3C3 GTF3C4 GTF3C6 GTPBP1 GTPBP4 GTSE1 GYS1 GZF1 H1-10 H1-2 HACD3 HCFC1 HDAC1 HDAC2 HDAC6 HDDC2 HDGF HDGFL2 HDGFL3 HDIP1 HDLBP HEATR6 HELZ HEMGN HERC1 HERPUD2 HEXIM1 HEXIM2 HIC2 HIRA HIRIP3 HIVEP1 HLA-C HLCS HMBOX1 HMG20A HMGA1 HMGCS1 HMGN1 HMGN3 HMGXB4 HMX3 HNRNPA1 HNRNPA3 HNRNPC HNRNPD HNRNPDL HNRNPH1 HNRNPU HNRNPUL1 HNRNPUL2 HOXB4 HP1BP3 HRC HSF1 HSP90AA1 HSP90AB1 HSP90B1 HSPA14 HSPA1A HSPB1 HSPD1 HSPE1 HTATSF1 HUWE1 IARS1 ICE1 ICE2 IFRD2 IFT38 IFT46 IFT54 IGF2BP1 IGF2BP2 IGF2BP3 IKBKG IKZF1 IKZF2 IKZF3 IKZF4 ILF3 ILRUN INCENP INF2 ING5 INPP5D INPPL1 INTS1 INTS10 INTS13 INTS3 INTS9 IP6K1 IQSEC1 IRAG2 IRF2BP1 IRF2BP2 IRF2BPL IRS1 IRS2 ISCU ISL2 ISY1 ITPRID2 ITSN2 IVNS1ABP IWS1 JARID2 JMJD1C JPT1 JUN JUNB KANSL1 KANSL2 KANSL3 KAT14 KAT5 KAT6A KAT6B KAT7 KAT8 KATNA1 KATNB1 KCNH2 KDM1A KDM1B KDM2B KDM3A KDM3B KDM5A KDM6A KHDC4 KHSRP KIAA0232 KIAA0930 KIAA1143 KIF11 KIF13A KIF15 KIF18B KIF1B KIF1C KIF21A KIF21B KIZ KLC1 KLC2 KLF3 KLHDC4 KLHL22 KMT2A KMT2B KMT2D KNL1 KNSTRN KPNA2 KPNA3 KRABD3 KRI1 KRR1 KSR1 L3MBTL2 LARP1 LARP1B LARP4 LARP4B LARP7 LAS1L LBR LCA5 LCOR LCP1 LDB1 LEMD2 LEMD3 LENG8 LEO1 LIG1 LIG3 LIMA1 LIMK2 LIN28B LIN37 LIN52 LIN54 LMNA LMNB1 LMNB2 LPIN1 LPIN2 LRBA LRCH4 LRRC47 LRRFIP1 LRRFIP2 LRWD1 LSM11 LSM12 LSM14A LSR LTV1 LUC7L2 LUC7L3 LUZP1 LYL1 LYN LYSMD2 LZTS2 MACF1 MACIR MACROD1 MADD MAGEB6 MAGEC1 MAGED2 MAGI3 MAK16 MAP1A MAP1B MAP1S MAP2K2 MAP2K7 MAP3K1 MAP3K20 MAP3K4 MAP3K7 MAP4 MAP4K4 MAP7 MAP7D1 MAPK1 MAPK14 MAPK1IP1L MAPK6 MAPK8 MAPK9 MAPKAPK5 MAPRE2 MAPT MARCKS MARCKSL1 MATR3 MAVS MAX MBD2 MBD4 MCM2 MCM3 MCM4 MCMBP MCRIP1 MCRS1 MDC1 MDN1 MED1 MED12 MED14 MED24 MED26 MEF2A MEF2C MEPCE MFAP1 MGA MGRN1 MIA2 MICAL3 MICALL1 MICALL2 MID1 MIDEAS MIEF1 MIER1 MKI67 MLF2 MLLT1 MLLT10 MLLT6 MLXIP MLXIPL MMACHC MNX1 MON1B MORC2 MPHOSPH10 MPHOSPH8 MPLKIP MPRIP MPST MPZL1 MRE11 MRTFA MS4A3 MSH6 MSL3 MSN MTCL1 MTDH MTHFD1L MTMR3 MTRES1 MTSS2 MYBL2 MYC MYCBP2 MYH10 MYH9 MYLK MYLK3 MYO18A MYO9B MYSM1 N4BP1 N4BP2 NAA10 NAA11 NAA15 NAA30 NAA38 NAB2 NAF1 NAGK NAP1L4 NAPG NASP NAV2 NBAS NBEAL2 NBN NCAPG NCAPH2 NCBP1 NCBP3 NCOA2 NCOA3 NCOA7 NCOR1 NCOR2 NDE1 NDEL1 NDUFV3 NEB NEDD1 NEK1 NELFA NELFE NEMF NF1 NFATC2 NFKBIB NFRKB NGDN NHERF1 NHSL3 NIBAN2 NIPBL NISCH NKAP NKTR NMD3 NME2 NMT1 NMT2 NOAZFP NOB1 NOC2L NOL12 NOL4L NOL8 NOLC1 NOM1 NOP14 NOP2 NOP56 NOP58 NOPCHAP1 NPAT NPM1 NR2C2 NR2F6 NRBP1 NRDC NSD1 NSD3 NSFL1C NSMCE3 NSMCE4A NSRP1 NSUN2 NSUN4 NTHL1 NUB1 NUBP1 NUCKS1 NUCLEOLIN NUDC NUDT5 NUDT9 NUF2 NUFIP1 NUFIP2 NUMA1 NUP153 NUP155 NUP188 NUP214 NUP35 NUP50 NUP88 NUP93 NUP98 OBI1 OFD1 OGFR OSBP OSBPL11 OSBPL8 OSER1 OSTF1 OSTM1 OTUD4 OTUD5 OTUD7B OXR1 OXSR1 PA2G4 PABIR1 PABIR2 PABPC4 PACS1 PAF1 PAFAH1B2 PAGR1 PAICS PAK1 PAK2 PAK4 PALM PAPOLA PARG PARN PATL1 PAXBP1 PAXIP1 PBDC1 PBRM1 PCBP1 PCBP2 PCF11 PCM1 PCNA PCNP PCYT1A PDAP1 PDCD4 PDCD5 PDCL PDCL3 PDE4A PDIA6 PDLIM4 PDLIM5 PDS5A PDS5B PDZD8 PEA15 PELP1 PEX19 PFKFB3 PGM2 PGM2L1 PGM3 PGRMC1 PGRMC2 PHACTR2 PHACTR4 PHC1 PHC3 PHF10 PHF12 PHF14 PHF20 PHF23 PHF3 PHF6 PHIP PHLDB1 PHRF1 PI4K2A PIAS1 PIEZO1 PIKFYVE PIP4K2B PITX1 PJA2 PKM PKN1 PKN3 PKP2 PKP4 PLA2G4A PLEKHA5 PLEKHA7 PLEKHF1 PLEKHM1 PLRG1 PML PMS2 PNISR PNKP PNMA8A PNN POC5 POGK POGZ POLA2 POLD3 POLR1A POLR1G POLR2A POLR2M POLR3C POLR3E POLR3G POLR3GL POP1 POP5 POU2F1 PPA2 PPAN PPFIA1 PPFIBP1 PPHLN1 PPID PPIG PPIL4 PPIP5K1 PPIP5K2 PPM1F PPP1R11 PPP1R12A PPP1R14A PPP1R14C PPP1R15B PPP1R18 PPP1R2B PPP1R35 PPP1R3D PPP1R7 PPP2R5A PPP2R5E PPP4R2 PPP4R3A PPP6R1 PPP6R3 PRCC PRDM2 PRKAA1 PRKAB1 PRKAR1A PRKAR1B PRKAR2A PRKAR2B PRKCB PRKCD PRKD1 PRKD3 PRKDC PRMT2IP PRMT3 PRMT6 PROSER2 PRP4K PRPF3 PRPF38A PRPF38B PRPF40A PRR12 PRR3 PRRC2A PRRC2B PRRC2C PSD4 PSEN2 PSIP1 PSMA3 PSMA5 PSMD1 PSMD2 PSMF1 PTBP1 PTDSS1 PTGES3 PTK2 PTK2B PTMA PTMS PTPN11 PTPN12 PTPN2 PUF60 PUM1 PUM2 PURB PUS1 PWP1 PWWP2A PXN QSER1 R3HDM1 RAB11FIP1 RAB3IL1 RAB8A RABEP1 RABGAP1 RABGAP1L RABL6 RAD18 RAD23A RAD23B RAD51AP1 RAD54L2 RAD9A RADIL RALBP1 RALGAPA1 RALGAPA2 RALGPS2 RALY RAMAC RANBP1 RANBP10 RANBP2 RANBP3 RANBP9 RAP1GAP RAPGEF1 RAPGEF2 RAPGEF6 RARA RAVER1 RB1 RB1CC1 RBBP6 RBM10 RBM12 RBM12B RBM14 RBM15 RBM15B RBM17 RBM20 RBM25 RBM26 RBM27 RBM33 RBM34 RBM39 RBM4 RBM5 RBM6 RBM8A RBMX2 RCC1 RCC2 RCOR1 RCOR3 RCSD1 RECQL5 REEP4 REPS1 RER1 RERE RESF1 RETREG2 RETREG3 REXO1 RFC1 RFFL RFX3 RFX7 RGPD3 RGS12 RHBDF2 RHOXF2 RHOXF2B RIC8A RIC8B RICTOR RIF1 RILP RING1 RIOK1 RIOK2 RIOK3 RLF RMI1 RNF113A RNF139 RNF169 RNF20 RNF4 RNPC3 RNPS1 RO60 RP9 RPAP3 RPL12 RPL30 RPL31 RPL37 RPLP0 RPLP2 RPRD1A RPRD2 RPS2 RPS27 RPS3 RPS3A RPS6 RPS6KC1 RPTOR RPUSD2 RRBP1 RREB1 RRN3 RRP12 RRP15 RRP1B RRP36 RRP8 RRP9 RSBN1 RSF1 RSL1D1 RSRC2 RTF1 RTN4 RUNX1 RYBP S100PBP SACK1A SACK1D SAFB SALL2 SAMD1 SAMSN1 SAP130 SAP30BP SART1 SART3 SASH1 SATB2 SCAF1 SCAF11 SCAF8 SCFD1 SCML2 SCRIB SDAD1 SDE2 SEC16A SEC31A SEC61B SEC62 SEC63 SENP3 SENP6 SENP7 SEPTIN5 SERBP1 SET SETD1A SETD1B SETD2 SETD5 SETX SF1 SF3A1 SF3A3 SF3B2 SFMBT1 SFSWAP SGK3 SGTA SH2D3A SH3BP1 SH3BP5L SH3KBP1 SHB SHC1 SHCBP1 SHKBP1 SHTN1 SIN3A SIPA1 SIPA1L1 SIRAL2 SIRT1 SIRT2 SIX4 SIX5 SKA3 SLBP SLC16A1 SLC20A2 SLC39A10 SLC39A7 SLC3A2 SLC4A1AP SLC4A2 SLC7A6OS SLF2 SLIRP SLK SLTM SLU7 SMAP2 SMARCA1 SMARCA2 SMARCA4 SMARCA5 SMARCAD1 SMARCC1 SMARCC2 SMARCE1 SMC1A SMC3 SMC4 SMC5 SMG1 SMG6 SMIM1 SMN1 SMTN SNAI1 SNAP23 SNAPC4 SNAPC5 SNAPIN SNIP1 SNRK SNRNP200 SNRNP27 SNTA1 SNW1 SNX1 SNX11 SON SORBS1 SORBS3 SOS1 SP1 SP100 SP3 SP4 SPAG9 SPDL1 SPEN SPG21 SPINDOC SPIRE1 SPN SPTBN1 SQSTM1 SRCAP SREBF1 SREK1 SRF SRFBP1 SRP72 SRPK1 SRPK2 SRPRA SRRM1 SRRM2 SRRT SRSF1 SRSF10 SRSF11 SRSF2 SRSF3 SRSF4 SRSF5 SRSF6 SRSF7 SRSF9 SSB SSBP3 SSBP4 SSRP1 ST13 STAT5A STAT5B STAU1 STAU2 STIL STIM1 STIP1 STK11IP STK24 STK26 STMN1 STRAP STRIP1 STRN3 STT3B STUB1 STX18 STX4 SUB1 SUDS3 SUGP2 SUMO1 SUPT16H SUPT20H SUPT5H SUPT6H SURF6 SUZ12 SYMPK SYNJ1 SYNRG SZRD1 TAB3 TACC2 TACC3 TADA3 TAF1 TAF12 TAF1L TAF2 TAF3 TAF4B TAF6 TAGLN2 TAL1 TANC2 TARS1 TASOR TASOR2 TATDN2 TBC1D10B TBC1D15 TBC1D2 TBC1D22A TBC1D4 TBC1D5 TBC1D9B TBKBP1 TBX18 TBX2 TBX3 TCEA1 TCF12 TCF20 TCF3 TCF4 TCF7 TCOF1 TCP1 TCP11L1 TCP11L2 TERF2IP TESK1 TEX2 TEX264 TFAM TFDP1 TFE3 TFG TFIP11 TGFB1I1 TGIF1 TGIF2 TGS1 THEMIS2 THOC1 THOC2 THOC5 THRA THRAP3 THUMPD1 THUMPD3 THYN1 TICRR TIMELESS TJP1 TJP2 TLE1 TLE3 TLE4 TLK1 TLK2 TMEM131 TMEM209 TMEM63B TMF1 TMPO TMSB4X TMX1 TMX4 TNIK TNIP1 TNRC18 TOE1 TOP2A TOP2B TOPBP1 TOPORS TOR1AIP1 TOX4 TP53BP1 TP53BP2 TPD52L2 TPI1 TPMT TPR TPX2 TRA2A TRA2B TRAFD1 TRIM11 TRIM16 TRIM24 TRIM25 TRIM28 TRIM33 TRIM44 TRIP10 TRIP12 TRIT1 TRMT1 TRMT10A TRMT2A TRPS1 TRPV2 TSC2 TSC22D3 TSC22D4 TSLIG2 TSPYL2 TSR3 TSSC4 TTC1 TTC28 TTK TUBA1B TUBA1C TUT4 TWF2 TXLNA TXNRD3 U2AF2 U2SURP UBA1 UBAC1 UBAP2L UBE2E3 UBE2J1 UBE2O UBE3A UBE4B UBL7 UBN1 UBN2 UBR4 UBR5 UBXN10 UBXN2B UFD1 UGP2 UHRF1 UIMC1 UNC13B UNC45A UNC93B1 UNG UNK UPF2 UPF3B URI1 USO1 USP10 USP11 USP14 USP15 USP16 USP20 USP24 USP32 USP34 USP36 USP4 USP42 USP47 USP48 USP6NL USP7 USP8 USP9X UTP14A UTP18 UTP20 UTP3 VANGL2 VAV2 VGLL4 VIRMA VPS26A VPS35 VPS4A VPS4B VPS50 VPS51 VRK3 WAC WAPL WASF2 WASHC2A WBP11 WBP4 WDCP WDHD1 WDR33 WDR4 WDR43 WDR44 WDR55 WDR62 WDR70 WDR74 WDR75 WDR77 WDR81 WEE1 WIPF3 WIPI2 WIZ WNK1 WNK2 WNK4 WRAP53 WRN WRNIP1 WSB1 WTAP WWP2 XPC XPO4 XPR1 XRCC1 XRN2 YAF2 YBX1 YBX3 YEATS2 YJU2 YOD1 YPEL5 YRDC YTHDC1 YTHDC2 YY1 YY1AP1 ZBED4 ZBTB17 ZBTB21 ZBTB3 ZBTB37 ZBTB44 ZBTB48 ZBTB7A ZC3H11A ZC3H13 ZC3H14 ZC3H15 ZC3H18 ZC3H4 ZC3H8 ZC3HAV1 ZC3HC1 ZCCHC2 ZCCHC8 ZCRB1 ZDHHC5 ZEB1 ZEB2 ZFAND3 ZFAND5 ZFC3H1 ZFP36L2 ZFP91 ZFPM1 ZFPM2 ZFYVE19 ZFYVE26 ZFYVE28 ZGPAT ZHX1 ZKSCAN1 ZKSCAN8 ZMYM2 ZMYM3 ZMYM4 ZMYND8 ZNF106 ZNF189 ZNF217 ZNF250 ZNF316 ZNF318 ZNF385A ZNF397 ZNF408 ZNF451 ZNF507 ZNF579 ZNF592 ZNF609 ZNF622 ZNF629 ZNF638 ZNF639 ZNF652 ZNF687 ZNF691 ZNF740 ZNF768 ZNF777 ZNF787 ZNHIT3 ZNHIT6 ZRANB2 ZYX ZZEF1 ZZZ3
